Gene lists read by software from the paper's tables and supplementary files (Rummagene). Names were converted to human gene symbols, whatever the organism studied; row order is not kept.

Genes (64): GOLM1, PARP1, PEBP1, CDKN3, PGPEP1, LAMB3, PLAT, ANGPTL4, GFRA3, PRDX6, IGF2BP3, ALOX12B, CAV1, PHLDA2, ABCC2, LDHA, SFTPC, SERPINB5, MYOZ1, DLGAP5, HMGA2, LTB4R2, PAK1, RELA, HMGA1, PBK, THBS1, TIMP1, CDH2, AMT, VTN, CD79B, KRT6A, CYP4B1, PDGFB, IL1A, BMAL1, FADD, XRCC5, ITGB4, SERPIND1, ACSL3, SLC2A1, DDIT4, RPS6KA1, CA9, FKBP4, ITGA6, ENTPD2, FGF2, ZNF671, C1QL1, PPARG, CDCP1, STXBP1, LAMC2, ITGA8, GJB3, PLK1, FBN2, BARX1, MS4A1, YWHAZ, KHDRBS2
Column: 41598_2024_76186_MOESM1_ESM.xlsx-Sheet1-Gene_id

Genes (37): ATP6V1D, ATP6V1B2, ATP6V0A2, ATP6V0D2, ATP6V1A, ATP6V1G1, ABL2, ATP6V1E1, AKT1, AUP1, ATF6, ATG13, ATP13A2, ATP6V0E2, BAD, ATG5, ATP6V1C2, ATP6V0D1, ATG2B, ADRA1A, ATG2A, ATP6V0E1, ATG101, ATP6V0C, ATP6V1G2, ATP6V0A1, ATG7, AMBRA1, ACER2, ATM, ATP6V0B, ATG14, ATP6V1B1, ATP6V1C1, ATP6V1H, ADRB2, ATP6V1E2
Column: 41598_2024_76186_MOESM3_ESM.xlsx-Sheet1-ABL1

Genes (37): DAPK3, CLEC16A, CDC37, BOK, BNIP3L, BMF, DAPK1, C9orf72, DAP, BCL2L11, BECN1, CASP1, CALCOCO2, CAPN1, BCL2, CDK5, DAPL1, CAPNS1, DDRGK1, CTSA, DEPDC5, DCN, CPTP, DAPK2, CLU, DDIT3, CHMP4A, CDK5R1, CAMKK2, CISD2, CHMP4B, CLN3, DEPP1, CSNK2A2, CASP3, BNIP3, CTTN
Column: 41598_2024_76186_MOESM3_ESM.xlsx-Sheet1-BAG3

Genes (36): EPM2A, FEZ2, GFAP, ERCC4, FBXL2, FZD5, GNAI3, EXOC1, FOXO1, GAPDH, FBXO7, FYCO1, GOLGA2, EXOC4, DRAM2, EXOC7, FLCN, EIF2AK4, FBXW7, EEF1A2, GBA1, DNM1L, EIF4G1, EXOC8, FOXK1, FEZ1, DRAM1, FOXO3, GATA4, EP300, ELAPOR1, FOXK2, EEF1A1, ERN1, FTL, EIF4G2
Column: 41598_2024_76186_MOESM3_ESM.xlsx-Sheet1-DHRSX

Genes (35): KIF25, HGF, IFNG, KDM4A, KAT8, HERC1, HSPB8, IL4, HUWE1, IL10, KEAP1, HSPA8, LAMP1, KLHL3, IFI16, GSK3B, HSP90AA1, HIF1A, IRGM, HMGB1, HTT, GPR137B, IL10RA, KDR, KAT5, LACRT, HTR2B, KLHL22, HMOX1, HTRA2, IKBKG, HDAC6, HSPB1, GSK3A, ITPR1
Column: 41598_2024_76186_MOESM3_ESM.xlsx-Sheet1-GPR137

Genes (35): LGALS8, LEP, MTMR4, LAMTOR1, LAMTOR3, MTCL1, MLST8, MEFV, LARP1, MET, MAP3K7, LAMP3, LEPR, MTM1, LAMTOR5, MTMR8, MT3, MAPK8, MAPK3, LRRK2, MAP1LC3A, MAP1LC3C, MCL1, LZTS1, MID2, MAPT, LRSAM1, LAMTOR4, MTDH, MFN2, MTMR3, MAP1LC3B, MFSD8, MAPK15, LAMTOR2
Column: 41598_2024_76186_MOESM3_ESM.xlsx-Sheet1-LAMP2

Genes (35): PIK3R2, PIK3CB, NOD2, NUPR1, NCOA4, NEDD4, NLRP6, PRKAB1, PARK7, PIK3C3, PIM2, POLDIP2, OPTN, PJVK, NPRL2, PIP4K2B, NOD1, NRBP2, PHF23, PRKAB2, PINK1, PLK3, PLEKHF1, PIK3CA, PIK3C2A, PIP4K2A, ORMDL3, PRKAA2, OSBPL7, PLK2, MTOR, PHB2, PRKACA, PAFAH1B2, PIP4K2C
Column: 41598_2024_76186_MOESM3_ESM.xlsx-Sheet1-MTMR9

Genes (35): PRKN, SESN2, PRKD1, RUFY4, PSAP, RNF5, RHEB, RAB7A, PRKAG3, RAB3GAP1, SEC22B, PYCARD, ROCK1, RALB, RPTOR, RRAGD, QSOX1, RMC1, RASIP1, RRAGB, RAB39B, PTPN22, RRAGA, RNF152, RAB3GAP2, RETREG1, RIPK2, RAB8A, RB1CC1, RRAGC, PRKAG2, RUBCN, SCOC, RNF41, RETREG3
Column: 41598_2024_76186_MOESM3_ESM.xlsx-Sheet1-PRKAG1

Genes (35): SNRNP70, STUB1, SIRT1, SREBF2, STING1, STK11, TAB2, TAB3, SVIP, SPTLC2, SMCR8, TEX264, SMG1, TBK1, TICAM1, SNX5, STAT3, TFEB, SYNPO2, TBC1D25, SNX32, MTCL3, SPTLC1, SIRT2, SNX6, SUPT5H, TBC1D14, SLC38A9, SNCA, SH3GLB1, TIGAR, SREBF1, TLK2, SH3BP4, MTCL2
Column: 41598_2024_76186_MOESM3_ESM.xlsx-Sheet1-SESN3

Genes (37): UFC1, TRIM8, TRIB3, TREM2, TP53INP2, UBQLN2, TRIM21, TRIM65, TRIM38, UBQLN1, UCHL1, TRIM5, TRIM27, TMEM59, UFL1, TSC2, TMEM150B, TRIM6, TSC1, TRIML2, TP53, UBQLN4, TMEM39B, UBA5, TMEM39A, TRIML1, TRIM34, TRIM68, TRIM13, TPCN1, TOMM7, TRIM22, TMEM150C, TSPO, TP53INP1, TRIM14, TPCN2
Column: 41598_2024_76186_MOESM3_ESM.xlsx-Sheet1-TMEM150A

Genes (24): USP33, ULK1, ZC3H12A, VPS26A, VPS35, WAC, WDR24, WDR41, USP36, VPS26B, USP30, WDR81, ZMPSTE24, VPS13C, UVRAG, VDAC1, USP13, USP10, WDFY3, WASHC1, VPS13D, WIPI2, ZKSCAN3, WDR6
Column: 41598_2024_76186_MOESM3_ESM.xlsx-Sheet1-UFM1

Paper: PMC11531468
